Paper: PMC5674924
Gene lists read by software from the paper's tables and supplementary files (Rummagene). Names were converted to human gene symbols, whatever the organism studied; row order is not kept.

Column: Table_1.XLSX-Supplementary_Table_MiSEQ_desig-Associated_Gene_Name
Caption: Click here for additional data file
Genes (21): ATP13A2, DCTN1, DNAJC13, DNAJC6, EIF4G1, FBXO7, GBA1, GCH1, LRRK2, PANK2, PARK7, PINK1, PLA2G6, POLG, SNCA, SPG11, SYNJ1, TH, UCHL1, VPS13C, VPS35
